Paper: PMC13603269
Gene lists read by software from the paper's tables and supplementary files (Rummagene). Names were converted to human gene symbols, whatever the organism studied; row order is not kept.

Column: v1.xml-Table_1-Gene
Genes (5): CAT, HMOX1, MMP9, NFE2L2, SOD2
